Gene lists read by software from the paper's tables and supplementary files (Rummagene). Names were converted to human gene symbols, whatever the organism studied; row order is not kept.

Genes (1094): NLRC5, TTC7A, ZBTB16, MPHOSPH10, MICALL2, HMGN1, MRRF, RHOQ, BCKDHA, SUCLG1, ALMS1, MOB3B, SALL1, CREB3L3, MFSD1, DECR2, MAT1A, IFITM1, LYPD6B, SIT1, UPB1, ACSM4, IYD, PDIA5, GNB2, PCSK9, CNN2, BTD, SCML1, CLIC2, PBLD, UBE2T, CLIC1, BCL2, PCCB, IL20RB, RFTN1, SYNGR1, TM4SF1, MYO16, DMAC1, HERC6, NUAK1, MOCS1, MBTPS1, ZBTB7B, SLC30A1, TTC32, ETFA, KLK15, METAP1D, CCN2, UBXN8, PLEKHG6, SLC5A9, SH2D4A, FKBP1B, CD300C, ACOX1, MCM3, SARAF, ZFAND2B, NAGS, ICOSLG, PHYH, FBXW9, SEC23A, STBD1, ABHD3, SPP2, NDUFA3, TMEM164, ARHGAP30, TRIM14, SPR, RCL1, PEMT, WASHC3, FNBP1, IL21, VKORC1L1, BCAS4, MORC3, IGFALS, KCNJ16, SFRP1, RELB, ATF5, LGALS3, PRSS35, NAXD, ID4, MARCKSL1, ST13, TIMP3, STAT3, EFHD2, ORC6, APOC4, AGMAT, GLUL, OCLN, TMEM45B, CTH, BUD13, HGD, ESRRA, IL22RA1, TMEM38B, TUBGCP4, PLS3, RHBDF2, P2RY14, HMGA1, MYO1B, ADHFE1, GAL3ST1, LIPG, LGALS9, UBD, RILPL1, ECSIT, HNRNPA3, SMS, TRIM63, RDH10, TMEM177, FLVCR2, SPMAP2L, BRCA1, CHN2, PTRHD1, HAO2, SPATA33, CAPN2, MLXIPL, CCR1, HSD17B4, ID1, ASB4, ZFYVE1, APCS, CABLES1, CMKLR2, RFC3, TESC, GCDH, FUT1, PROCR, RPS6KL1, HELLS, BCKDHB, FBXW5, CHCHD10, TMEM220, ME3, ENPP1, CCNB1, PAFAH2, PAQR9, MT1A, FBP2, GBP6, UROC1, ATP5F1B, VTN, GADD45B, SULT1C2, C1QTNF1, SLC25A47, S1PR3, HDDC2, GPNMB, BLOC1S6, FCN1, PTPMT1, GATM, ME2, GIMAP4, ACAT1, SERPINE2, GBP5, UHRF1, GZMH, EXTL1, FAM20A, AKAP5, FCRL1, TNFAIP1, CYP2E1, MGAM, MFSD6, CPB2, CD93, E2F1, MGST3, SLC22A3, THBS1, TCF19, SLC25A17, PALB2, ACVR1, NEK2, DMTN, CSF1, CADM1, TTK, ARHGEF16, TUFM, PRR18, TRIB3, TUBB2A, SCGB1A1, SERPINA5, SLC39A5, SLC27A2, CCNE1, KCNJ8, LDLR, PAPLN, CMPK2, SLC45A2, DUSP14, VSIG10, LMAN2, FGL1, SERPINA11, HACD3, CD163, DNASE2B, NUCB1, GIMAP8, UGT1A3, SGPL1, BUB1, PTGDS, CDHR4, GOLM1, MTMR7, PLCB2, CCS, HJURP, TRPV5, SUV39H2, FAXDC2, NFIL3, PLP1, SORBS3, BLVRB, GJB1, PLD1, CBR3, RACGAP1, HAMP, SYK, IFI44, FJX1, GLRX5, CCL2, ARMC12, UGT1A6, PDHB, RNASEH2B, BTG1, FGA, LGALS1, CA3, ISG15, PDP2, CENPH, BDH1, RRAGD, CSAD, MCM10, ETFDH, SPHK1, ENPEP, FOXP4, CLEC7A, IBA57, PCSK6, ANK3, METTL27, CKMT2, STOM, YWHAH, ALDH3B1, SLC30A5, PBK, GCLC, AKR1C1, VWA8, ANXA1, GSTZ1, KLHL3, SLC51B, EMP2, RARRES1, SLC38A3, JMJD8, ZC3H8, SPATA4, ACSS2, NDUFA10, RCAN1, IL1B, MRPL4, RBM22, LAPTM4B, PAQR7, S100A16, GPR19, SLBP, AIFM1, UBAP2, RAI2, HPD, RAB6A, TPRKB, PC, TAP1, DYM, RORA, PLN, IFI27L2, MUTYH, FGB, AR, TEX2, CD247, LIPC, KCTD9, TUBA4A, CHCHD3, ACSM3, ASF1B, HAUS1, IFIT3, GPR153, SDR9C7, YEATS2, CCL3L1, CPT1A, PLPP5, HMGB2, LAT2, DHX58, AQP7, MDH2, ABAT, BLVRA, DYNC1I1, ENTPD3, DHRS4, TFG, SLC25A27, PPAT, LDLRAD4, CLIP2, TMEM52B, BACE1, HOMER2, CYP7A1, WASHC4, SOAT2, TPST1, CES1, ECH1, ARSB, RAD51, TNFSF13B, ACAD11, C2CD2L, RPL3L, GNMT, GPR143, GRTP1, DDX60, UBE2E2, CACNA2D1, CPXM2, EBP, OTC, PIM1, AFP, NAA50, GRHPR, ARSG, ECHS1, STS, EPHB4, CTPS1, SLC29A3, ACAA2, PROX1, NAV3, CDC42EP5, SMARCC1, PM20D2, AGXT2, GLB1L, SFTPA1, TRIM8, GM2A, HSPA14, CDHR2, PECR, NME5, BAG2, AMACR, KYAT3, SORT1, KYNU, TACC3, RAD18, APOBEC3F, KEL, TRIP12, UGT1A10, PIM2, ATXN3, SPATS2L, FOXA3, LMNB1, PRKAB2, SLC46A3, DLGAP5, HRG, SMC1A, IRF3, TCEA3, GLDC, PTPRU, SMC4, PYM1, UGT2A1, GRAMD1B, CD3E, TREX1, MCCC1, SLAMF7, COL18A1, TREH, RHOBTB1, STK38L, FABP5, RGS10, CENPK, MSRB1, UBA7, PPA1, PCNA, S1PR5, RAD51D, ZBED3, AGPAT2, ZAP70, ACADS, TUBB2B, RNF43, SEMA3B, RHBDD3, PREP, FASN, ENC1, TTC22, TM7SF2, ANKRD33, PTOV1, RIBC1, FAM81A, SLC2A8, CLSPN, IFIT2, SLC48A1, RAB3D, ZDHHC19, SCIMP, H2AZ1, MYBL2, KATNB1, RAB3IP, EML2, DKK1, CAPSL, PEX14, VCAM1, GLTPD2, RNF145, SHMT2, PMVK, ZDHHC2, FRK, NCAPH, FBXW4, HSDL2, FBLN1, GABRQ, TRIP6, RAP1GDS1, PITRM1, BIRC3, SAMHD1, DSCC1, ECI1, ELMO3, TSEN34, BRCA2, CHST7, RNF2, MAN2C1, NDUFV1, DECR1, NUDT2, B3GNT3, CCDC191, FOXM1, ATAD2, TMPO, PPP4R3A, DIO1, BCL2L12, TMSB15A, FKBP5, ILDR2, HEBP2, MBD2, SEPHS2, CCNF, AIG1, HERC5, FOLR2, EEF1AKMT3, STARD4, HMGCL, AHCY, KYAT1, SLC6A12, MYRF, IMPA2, CAMK2N1, EEF1E1, CMKLR1, OCSTAMP, CD9, RNF128, NDRG1, BBC3, IFITM3, ASH2L, TSPO, PANK1, FAM111B, RDH11, CLUH, C2CD2, SLC16A4, TAGLN, EVI2A, CCDC120, PXYLP1, RIGI, ZNFX1, CUX2, SLC6A8, CXCL10, MPZL2, EPCAM, DOK2, MAP4K4, LCK, RCE1, AMBN, CISH, PMPCB, LAPTM5, ARHGEF40, UAP1, HAO1, NR1H4, LYSMD2, FCN2, INHBA, SLC5A6, PSMC3IP, NTAQ1, PHYHIPL, CXCL9, AVPI1, NEK3, ACAD9, ISOC2, CDK1, UBE2L6, MKS1, BBS12, ASGR1, HSD17B2, OSBPL7, LIN7A, TAP2, RND3, CYP39A1, FOXS1, PLIN4, IZUMO1, GZMA, LEAP2, XAF1, DIRAS3, TYMS, CIMIP4, F12, UNC5B, DZIP3, FGG, PINK1, STMN1, TTC23L, DAPK1, ASAH2B, ALS2, GPT2, ERP44, ZSCAN2, ZFP36L2, ST3GAL2, CD276, DDIT3, SHISAL1, NUF2, LRRC23, ATOH8, CD302, PCID2, GALM, TM4SF5, F9, DZIP1, PCP4L1, GHR, SULT1A1, MRPL19, TRIM37, PFKFB1, IQCF3, TET3, SLC35E3, NRM, EIF4EBP3, CDKN1A, SLC37A1, MESP2, ANTKMT, SEC16B, ABCG1, WNT4, ACOT12, MAGED1, RAB34, PGC, BATF, SLC16A5, PSEN2, MTPN, TSNAX, COASY, SLC67A1, MT-ND1, GPR183, BLNK, CDO1, SUCNR1, ZBP1, MFSD12, AP1M1, RASL11A, MCM2, GPX3, TERF2, NQO1, LDHD, PLIN3, AHR, RRM2, TMEM144, SIK1, GUCA1A, PLBD2, LAMB3, ALDH6A1, CCL4, NDUFA2, UBE2A, GLYAT, POLD2, PLSCR1, RFX5, AEN, CXCL11, AKR7A2, HMMR, MTFR1, SESN1, PCLAF, GLTP, SAA4, PSMB9, GTF2F2, FEN1, HINFP, GOLT1A, TPCN2, PIK3R4, KNG1, DBI, ACADSB, FXYD2, RHOBTB3, SELENOW, MTX1, CDC20, REEP4, KIF12, BTG3, KLF15, CERS4, WEE1, ITPKA, PRIM1, MICAL2, PEPD, SPART, PLB1, CELSR2, CD151, EXOSC9, DPY19L1, MRPS27, SRI, DDT, PACSIN3, ABCD3, GBP1, KIF4A, NAT8, MITF, TLR2, DNAL1, APEX2, CCL8, TACC2, AMPD3, PPM1F, SYCE2, SEC31B, PYGO1, KLHDC8B, TNFRSF12A, FLRT3, TMEM91, HIGD2A, POLA2, TSPAN4, TIMM50, TOPBP1, OGDHL, PSMA5, PARG, MOCOS, TNF, MAOB, CDKAL1, IRF7, HADH, DNPH1, GLS, SLC13A3, ACOX2, SYBU, MORC1, CXCL14, FBXO36, GBP7, DSC2, PRPSAP1, ARHGAP8, BST2, TGFBR3L, SCAMP1, PDE4B, TSC22D3, TMEM186, SACK1F, B4GALT5, GCHFR, STARD10, FCSK, IL27RA, PALM3, ARMCX6, KLHL25, WDFY4, CCDC71L, TNFAIP3, XRN2, PPP1R1B, CNDP2, PRNP, CYP4V2, GNPNAT1, RASSF6, P4HA1, THOP1, RCAN3, KCNK5, MCM4, ARL3, PSMD8, MDK, CFH, NYNRIN, TIMP1, CRABP1, TFEC, PSRC1, UTP18, JAG1, AFM, YDJC, MRTO4, ALDH2, TENT5A, HPRT1, NINL, HPN, SORD, DNPEP, PPARD, IL2RG, ZBTB47, CENPO, ITIH4, PKD1L3, ACACA, PRR16, ULK1, CD2, FRMD1, PGGHG, FAM174B, FXYD6, CYP27A1, PHLDA3, SLC1A1, ABHD14B, TOR3A, ACVRL1, STIM1, ACP2, ATL3, TADA1, VCPIP1, FUS, ARHGAP15, PSMB8, UNC5D, EPSTI1, SLC66A3, CA2, RFXAP, TMEM160, CIDEC, ARID5B, DISP3, CCDC158, SLC26A11, RNF213, CNNM2, DHRS7, FFAR4, ADSS1, NFKBIE, HOPX, SLC1A2, MAPKAPK2, HSD17B6, SUSD4, SLC38A4, NUSAP1, DDRGK1, MYO6, INPP1, SLC22A7, RIPK4, TNFAIP8, PADI2, PLP2, MCOLN3, MAD2L2, VRK1, ATG16L1, ACADL, SDSL, MSMO1, BAG3, ISG20, RNASEL, RHBDL1, SC5D, DGAT1, XYLB, AUH, RETSAT, TP53INP2, EEIG2, LSMEM2, KLRK1, TMSB10, PPL, MSR1, CHAC1, INHBB, ORM1, NNT, SLC25A38, PYCR1, LIAS, IRF8, TLE1, PEX5, CMBL, NSMF, SDR42E1, SLC25A21, DEF8, TENT5C, GP9, TIMM8A, GPALPP1, CDC42EP1, GBE1, RNF125, PLA2G12A, DDI2, IL4R, CKAP2, DCLRE1B, ABRACL, LAMB1, ZNF385C, ITGB3, B9D2, CRIP3, ADAD1, CALML4, A2M, OSCP1, PHF23, CD48, PCK1, ABCG5, REEP5, KCNMA1, SLC25A48, CYP26A1, BCO1, OLR1, ADAT2, CORIN, MX2, POLD1, FAM107A, UCHL1, ANGPTL4, SOAT1, CTSB, ACACB, PARP12, SUSD3, IFIT5, ENTPD5, GFER, TRABD, LTC4S, ARRDC3, TMEM63B, VPS36, SH3YL1, SCNN1B, HSPA1A, NABP1, PTDSS1, SERPINF1, HAUS7, POLE, KIF20A, POU2AF1, KPNA5, DNAJC17, GAMT, PDZK1IP1, DFFA, INKA2, TRPC1, PTTG1, CTSL, GNPTAB, GIPC1, RILP, PIGR, PLAT, PARP14, STX7, SH3BGR, KNSTRN, TBC1D17, SLC17A4, NDUFA9, LCAT, ARAF, EGLN3, TSPAN5, STAT1, LITAF, S100A10, SYNPO, NEMP2, CALHM6, SOD1, CYP1A1, EFNA5, MX1, LIMK1, BMP6, EREG, HSD3B7, TMPRSS2, IFIT1, CDHR5, DPEP1, TREM2, EPB41L4A, DMBX1, SLC10A1, SETD7, BUB1B, A1BG, HSD17B8, KPNA2, PCCA, LY75, SALL2, SERINC2, ACY1, AACS, NUDT19, ZNF219, TM4SF4, SGMS1, HSPB2, TNFRSF19, ADAMTSL4, PHB2, IKBKG, GDPD2, FAM149A, PM20D1, TGFA, FMO1, ATP8B1, OASL, INHBC, PRDX1, PHLDA2, WWC1, CD83, MARCO, PLG, CASP2, BAX, PLCG2, SLC25A20, HOGA1, RGN, LGR4, IFITM2, IVD, FIBP, TRAF2, ECHDC2, UBE2C, MRPL3, CROT
Column: 12864_2015_1283_MOESM8_ESM.xls-Sheet1-Symbol

Genes (1304): MTURN, GCDH, DBN1, POLD1, GADD45B, SYBU, GUCA1A, DNM3, ARID5B, AHCY, EPB41L4A, ILDR2, H1-3, MAGED1, GAMT, DPEP1, VPS13D, KYAT3, FAXDC2, LAT2, SUMO1, AKAP5, CYB5R3, SLC22A10, CPB2, HMGN1, SCTR, EIF4G3, MCM4, PTRHD1, CMKLR1, FABP3, AMACR, CDKAL1, ZFAND2B, INPP1, GCLC, REEP4, AACS, CD151, TP53INP2, DHRS4, NTAQ1, CACNA2D1, SLC38A3, PARG, CMKLR2, SLC30A5, ZNF664, SOD3, TPST1, PALB2, LEAP2, MX1, CASP14, SLC29A3, FUS, SLC16A4, ANXA1, MORC1, SGMS1, CD247, PEX5, CXCL9, ARMCX6, BCKDHA, TUBB, SPATA4, WASHC3, OLR1, GBP5, KIF20A, STOM, RDH10, CD9, S100A2, MRPL3, ENTPD3, CTSB, CYP2J2, PBLD, TRIM14, HLA-A, OCLN, UGT2A1, SLC22A3, KLRC1, ENC1, NCKAP1L, RNF2, MAD2L1, VPS36, TMSB10, CYP2A6, IZUMO1, PECR, CCDC158, ASAH2, CHIA, MAD2L2, EXTL1, ACVR1, PDLIM7, RNF128, FKBP1B, MAN2C1, TTC22, ACAD9, CDC42EP1, MARCO, FAHD2A, OTC, MTCP1, AFM, ITPKA, PALM3, RAI2, LIN7A, MYO16, GINS1, PM20D2, ICOSLG, RAB3D, HSD17B8, CENPO, SLC6A12, ZNF407, DDT, OSCP1, HERC5, MAPKAPK2, RNF39, SCNN1B, TERF2, POLE, PC, TAP1, MYO6, ZDHHC2, JAG1, BAG3, GJB1, SALL1, NEMP2, TNIK, ABCD3, AK8, AOX1, TMEM160, CDR2, DBI, CA2, FGA, CDHR5, URM1, C1orf52, CROT, F9, UQCRC2, S1PR3, PPARD, SPATA33, BTG3, PIK3R4, COL18A1, REEP6, TMPRSS2, ARAF, FNBP1, PTPRC, IKBKG, DECR2, SMTNL2, ILRUN, TINAG, TRIM37, EEIG2, LIPG, SUCLG1, MTFR1, SRXN1, ACSM4, GPALPP1, CRIP1, ST3GAL2, CBR1, SH3RF1, SERHL2, LITAF, CHN2, LTC4S, DAPK2, DNPEP, SLC27A5, SLC13A3, SMC4, HMMR, TRAF2, SDR9C7, GZMA, BAX, PITRM1, NRG4, IL22RA1, ACADL, HSD3B7, FCN1, LCK, CES1, HOPX, REEP5, RPL3L, ARHGAP30, ADTRP, CDC20, ZAP70, AMBN, SPSB3, CREB3L3, PROX1, ASPH, DECR1, IRF7, SLC5A9, LIAS, TAGLN, PARP14, FJX1, HAUS1, EGLN3, AUH, BACE1, MGAM, HTRA1, MAT1A, MORC3, LST1, ACACB, CALML4, SAA1, NUSAP1, FRK, ACMSD, DMTN, TLE1, DISP3, PANK1, TREX1, RFX5, LDHD, RGS3, CHAC1, CDCA5, GIPC1, GALM, CSAD, SULF2, GCHFR, LYSMD2, GRTP1, PLIN4, PRSS35, MTX1, SUSD4, SETD7, AKAP7, TTC7A, H2AC18, AIG1, RCE1, SLC26A11, TSPO, LIMK1, ITGB3, ANTKMT, BDH1, FBXW5, MARCKSL1, INHBC, TIMM8A, UNC5B, LDLRAD4, DPY19L1, DDX60, FLRT3, SLC48A1, CPT1A, CCN2, CYP4X1, MBTPS1, AGXT, PMPCB, CXCL11, ARMC12, SACK1F, PDE4B, BCAS4, ENTPD5, LAPTM5, NBAS, CLEC7A, ECH1, AADAC, TTC12, ENPEP, FGD3, TMEM164, TUBA1C, TRIP6, PSMC3IP, SLC25A47, NDUFV1, CAMK2N1, SLC37A1, PCSK6, IVD, ZBTB16, SLC45A2, HAUS7, TRPV5, PMVK, TET3, SLC6A8, NRM, TSPAN6, TOPBP1, CEP57, DYM, ATP5MK, ABRACL, FARP1, IL20RB, ARSB, ARSG, TACC3, MRPS27, TRIM63, WWC1, PDHB, TSFM, CD3E, ZDHHC19, LCAT, LAMB1, PHKB, PM20D1, RARRES1, BRF2, PAQR7, CYP2D6, AGL, LILRB3, AP1M1, PRIM1, ACAT1, ACP2, HAMP, SEC16B, CAPN2, AVPI1, HSD17B2, GATD3, DEF8, TADA1, IFIT5, TRIM8, MTMR7, PCCB, MX2, WDFY4, SLC66A3, CDHR4, THBS1, ERP44, MYBL2, SLC51B, IGSF23, RBM22, RDH16, HPD, MSMO1, ACY1, TM7SF2, STX7, CIDEB, RAB6A, TIMP3, HMGA1, MRPL19, TNF, VKORC1L1, SPP2, EBP, GLRX5, DOCK7, ANGPTL4, ENPP1, MT2A, SLC22A1, AKR1C1, CTPS1, PLPP5, PRKAB2, TUBA4A, DDI2, ATOH8, CYP26B1, ATP5F1B, RRAGD, PER2, EVI2A, DLGAP5, ACOX2, UGT1A1, E2F1, CCND1, MSRB1, A1BG, EIF4EBP3, FGG, GLB1L, GNMT, PSMD8, ARL3, UTP18, ATL3, GSTM3, ACSF3, DSC2, SMDT1, RASSF6, PFKFB1, IL1B, KDM4B, ADCY7, SLC25A21, OSR1, ALS2, TSPAN4, TCFL5, HAO2, NCAPG2, NFS1, MOCS1, UQCR11, CD276, SLAMF8, MRRF, AKR7A2, LAMB3, STAT3, SOAT2, SLC27A2, TUBB2A, CD83, ZNFX1, BIRC3, UGT2A2, PFKFB3, LYAR, FAM174C, BUB1B, STS, KPNA5, COASY, ITIH5, TESC, MPZL2, NAXD, TIGAR, DKK1, UPB1, NCAPH, ATAD2, PCTP, ORM2, RHOBTB3, CFAP96, NKD1, NFKBIE, CSF2RA, CCNE1, BAG2, VCAM1, CCDC8, GPR19, SLC25A27, NSMF, MICALL2, PHYH, PAPLN, ADHFE1, POU2AF1, MCCC1, RNF213, GLUL, TBC1D17, PSRC1, DZIP3, DUSP14, TPRKB, SLC22A7, STK4, ECI1, CCDC120, PTDSS1, PPL, FEN1, SCGB1A1, SERPINA11, CYP7B1, CBR3, LDLR, GPT2, SARAF, CYP1A1, TREH, TSNAX, NUCB1, PARP12, PLD1, IL27RA, SLC39A5, PWWP3B, STARD4, UBA7, IFIT3, UGT8, ABCG5, RFC3, PRNP, HPRT1, CNRIP1, FBP2, DAPK1, MOB3B, CD68, MT1E, STARD10, KCNJ16, PDZK1IP1, KLHDC8B, BUD13, MDK, TTC23L, INKA2, PCSK9, LSMEM2, RAB3IP, CSRP1, MOCOS, C1orf21, PDIA5, STK38L, CIMIP4, CHST7, UAP1, B4GALT5, PYGO1, ABCG1, RFXAP, MET, CENPH, DGAT1, UBXN8, EEF1AKMT3, ID1, BATF, SIT1, SGF29, FLVCR2, PNKD, CRIP3, RCL1, HAGH, SPART, DFFA, SCIMP, ATP8B1, TMEM144, ZC3H8, STAT1, RASL11A, PACSIN3, NAV3, BUB1, TGFBR3L, ITIH4, IFI44, CMBL, INHBA, ETFDH, CMPK2, CISH, CYP39A1, RGS10, CDK5RAP2, WDR64, MADD, SUSD3, MYH11, WASHC4, RCAN1, TOR3A, SYK, RAB18, FFAR4, SLC30A1, PLG, SPHK1, IGFALS, PPA1, ORC6, CERS4, KLHL3, HOMER2, LYPD6B, B9D2, FAM107A, FXYD6, CCL3L3, ACSS2, PPP4R3A, COX6B1, AP1S3, ACSM3, EXOSC9, HPN, BCL2, HSPB2, TLR2, CHCHD10, NADSYN1, KCTD9, NNT, IRAK2, ACAA2, MAP7, NDUFV2, MTPN, TMEM220, TRIP12, PTPRU, GOLM1, TMPO, MPHOSPH10, UGT1A6, TSEN34, NUP62, ARHGEF16, CSF1, CYP4A11, DIRAS3, IFI27L2, BLOC1S6, CABLES1, KEL, C2CD3, MUTYH, IL21, HLA-DQA1, CCL2, GBP4, NR1H4, CDHR2, TMEM52, SUV39H2, MAGEF1, SDSL, PPP1R1B, IFIT1, KLF15, TMEM186, CXCL10, GBP6, CXCL14, TCEA3, STMP1, PRR5-ARHGAP8, ANKRD33, SEC23A, UBE2L6, UBD, MT1X, AGXT2, KIFC1, SORL1, MFSD6, EHBP1, HIBCH, TREM2, MXI1, LRRC23, CDK1, PCK1, IRF4, DHRS7, NQO1, ATXN3, ABCC6, PCID2, FAM131C, NAE1, LGALS1, PITPNC1, CD48, ELMO3, GRHPR, KIAA1549, GATM, S100A10, LIPC, TENT5A, ZSCAN2, PAFAH2, BLVRA, HDDC2, UGT2B7, GIMAP4, ST3GAL5, FIBP, HGD, SLC67A1, GPAM, ST8SIA1, GSTZ1, NEK3, TARP, GLTP, SLC25A17, RNASEL, BTG1, SHISAL1, SLC38A4, EPCAM, SESN1, IRF3, GNS, LGALS9, C8G, SMC1A, ARHGAP5, ASF1B, RLIG1, SCML1, YEATS2, HLA-DMA, C11orf86, C16orf54, NABP1, BCKDHB, VWA8, LY75-CD302, NDRG1, PLCB2, DDRGK1, TEX2, NME5, S100A16, KYAT1, SOAT1, CCDC191, RHOQ, ALDH3B1, PLN, TMEM45B, DCLRE1B, TFEC, GNAQ, IGLL5, BMP6, VRK1, GNPNAT1, ATG16L1, GNB2, DIO1, SDR42E1, FUOM, NAA50, MESP2, GP9, TUBB2B, DHX57, HMGB3, SLC25A45, FAM174B, PLB1, BTD, DZIP1, CCL4, PTPMT1, MT3, SLAMF7, SAA2-SAA4, PXYLP1, AEN, PSMB9, CD163, AQP7, FCSK, EPHB4, AFP, MKRN2OS, CIDEC, LSS, BCL2L11, GABRQ, SLC17A1, FGB, STBD1, PREP, SHMT2, PRKD1, TRIB3, CTSV, PPP2R5E, IDI1, DNAJC22, OCSTAMP, VCPIP1, RPL9, HADH, PIM1, GM2A, GDPD2, OASL, SORT1, C1QTNF1, FOXP4, GSTT1, SHFL, EMP2, SEC31B, FZR1, CPED1, PHB2, FASN, ECHDC3, SEPHS2, ID4, HSD17B4, HNRNPA3, SEMA3B, CD96, MAOB, MKS1, DAB2IP, PSEN2, RIPK4, ZFYVE1, EVA1A, ASH2L, CYP2C8, AHR, FOXM1, ABHD14B, UGT1A10, AIFM1, DSCC1, MICAL2, CYP4V2, ME2, NAGS, DLG2, XYLB, MCOLN3, TSPAN5, ULK1, SULT1A4, PTTG1, PRR16, EPSTI1, HSDL2, STIM1, TNFAIP8, RILP, SAMHD1, ADSS1, NID1, ST6GALNAC2, FGL1, HSD17B6, RGN, FCRL1, ECSIT, VNN1, METTL27, RNF43, SH2D4A, YWHAH, KLRK1, PLP2, GPR153, CKAP2, KPNA2, P4HA1, ETFA, RETSAT, SCAMP1, PEX14, SPX, ACADS, PLAT, AGMAT, CDK6, MSR1, CCDC198, S1PR5, ARHGAP10, SMIM1, ATP11C, SCML4, ANK3, EFHD2, UBE2E1, HACD3, SORD, PLCG2, LGR4, MCM2, MCM3, RACGAP1, APOC4, VSIG10, FMO1, ACAD10, SORBS3, ACADSB, ECHS1, ZNF385C, PGC, ZNF219, CLIP2, PADI2, SLC25A20, CCNB1, CORIN, SYNGR1, SLC5A6, PIP4K2C, SLC16A5, NEDD4, SH3BGR, TMEM177, RAP2A, HJURP, UROC1, SLC10A1, HMGCL, KCNJ8, PCCA, DMBX1, RCAN3, CYP27A1, SIGMAR1, ADAD1, DOK2, GLDC, P2RY14, MGST3, FAM81A, FGD6, ALMS1, ADAT2, TNFAIP1, TCF19, POLD2, RILPL1, RFTN1, NUP205, PLIN3, FKBP5, CLIC1, PLEKHG6, ATF3, SULT1C2, UCN3, NDUFA2, CD300C, FBXW4, CYP26A1, ASB4, TFG, CTH, ZBED3, ADAMTSL4, C19orf25, HSPA14, MTUS1, MRPL4, ISG15, SYCE2, SFTPA1, RAD51, MYO1B, PYM1, RHBDD3, GOLT1A, NFIL3, KNG1, FOLR2, CYP51A1, BBC3, SMARCC1, CELSR2, TMEM63B, ABAT, DMAC1, TAP2, FXYD2, PPAT, NEK2, SIK1, EML2, DNAL1, RMDN2, GTF2F2, TNFRSF19, TNFRSF9, STMN1, RELB, SHMT1, MFSD1, SRSF3, RIBC1, CFLAR, JMJD8, NDUFA9, MDH2, PLBD2, BLNK, TRIO, ZBTB7B, HMGB2, PYCR1, TM4SF1, OSBPL7, UQCRFS1, WNT4, SUCNR1, IMPA2, IFIT2, GZMH, MT-ND1, TEKTIP1, ARRDC3, DDIAS, DNASE2B, UBE2T, LAMC1, HEBP2, CA3, CPXM2, GSTA3, B3GNT3, GPX3, CCNF, MKI67, AMPD3, CD2, TRABD, RRM2, KYNU, ME3, GIMAP8, CYP2E1, MICB, GRAMD1B, PDP2, KCNMA1, TMEM266, KCNK5, BLVRB, ISOC2, NDUFA3, CDKN1A, RDH11, GSTA1, SPAST, UBE2A, FABP5, LY6D, KNSTRN, CCL8, SLBP, GBE1, NEURL1B, HINFP, SC5D, GNPTAB, SLC19A2, PES1, EHHADH, IFITM1, ASGR1, LAPTM4B, H2AZ1, ACAD11, RAD51D, IL2RG, CLIC2, ATP8A1, GBP1, HELLS, ZBTB47, SLC17A4, MRTO4, SLC1A2, SMS, PLP1, HIGD2A, UHRF1, UBE2C, PHLDA3, CENPK, NINL, NUF2, BBS12, FRMD1, XRN2, SYNPO, DNAJC17, PCNA, TM4SF4, SPR, PLA2G12A, TMSB15B, CASP2, PLAC8, COXFA4L3, PINK1, SERPINF1, ZMAT3, CD93, ELF3, SLC44A3, SPATS2L, ECHDC2, PBK, RASL10B, CLSPN, LGALS2, DDIT3, EFNA5, TMEM52B, SFRP1, KCNQ1, NYNRIN, NUAK1, BAIAP2L2, PRDX1, SLC35E3, GLTPD2, IBA57, ATF5, ALDH2, HGSNAT, CAPSL, TTK, CYP2C18, UBAP2, PCP4L1, CLEC2D, PRPSAP1, MARCHF6, SERPINE2, APEX2, NEDD9, MMUT, SERPINA5, FBLN1, SLC46A3, RSAD2, SERINC2, CNDP2, GHR, ST13, PLS3, PGGHG, UNC5D, MFSD12, PRR18, FAM20A, CDO1, ACOX1, SELENOW, TTC32, BRCA1, PIM2, CFH, ALDH6A1, TACC2, CNNM2, MLXIPL, ZBP1, GLYAT, CCR1, FBXO36, IFITM3, RORA, SPMAP2L, SERPINA3, TM4SF5, ADIRF, DEFB1, EREG, SALL2, IQCF3, TUBGCP4, RAB34, LMNB1, MYRF, VTN, OGDHL, METAP1D, CXorf38, UBE2E2, DHX58, FOXS1, KATNB1, CRABP1, ACOT12, GFER, TIMP1, NDUFA10, UQCRC1, NLRC5, ITGAX, SGPL1, ISG20, TSC22D3, CYP4F3, DHTKD1, CNN2, THOP1, HLA-G, FOXA3, FBXW9, POLA2, TUFM, PCLAF, GLS, CLUH, NUDT2, KIF4A, BORCS5, CADM1, SRI, TNFAIP3, CYP7A1, BNIP3, SLC2A8, IYD, GAL3ST1, RAP1GDS1, TOP2A, KIF12, AR, KLHL25, ACACA, A2M, PROCR, PEMT, RSL24D1, YDJC, CACNA1C, CCS, CUX2, WEE1, SLC25A38, ARHGAP15, CDC42EP5, RHBDF2, C2CD2, SOD1, RIGI, PAQR9, LMAN2, LILRA5, APOF, FAM111B, HAO1, TMEM91, PTOV1, TNFRSF12A, FUT1, FAM149A, TPCN2, COX6A2, C2CD2L, PPM1F, EEF1E1, CCDC71L, PEPD, AKR1C3, ACVRL1, RPS6KL1, TNFSF13B, CKMT2, RHOBTB1, DNPH1, ESRRA, HRG, C21orf91
Column: 12864_2015_1283_MOESM8_ESM.xls-Sheet1-BlastSymbol

Genes (11): CXCL9, CCL2, KLK15, HADH, ACOX1, CCR1, IRF7, ACADL, CXCL14, TLR2, PPARD
Column: 12864_2015_1283_MOESM14_ESM.xls-Sheet1-Unnamed_1

Genes (306): RIGI, LMNB1, MT1A, TIMP1, MYO16, GPR143, IMPA2, SLC6A8, CLIC1, CD83, BIRC3, IL20RB, TRIM63, CYP7A1, ABCG1, BBC3, GPT2, CDK1, PHLDA3, NUAK1, PRNP, BATF, PSMB8, SERPINE2, GNB2, CSAD, RAB34, FRK, CYP26A1, CYP1A1, STAT1, ATXN3, ACVRL1, DLGAP5, FOXM1, BCL2, IL27RA, CNN2, PYCR1, LCK, ZBTB7B, HAUS1, ZC3H8, PAQR7, TACC3, RAD51D, LAT2, DSCC1, MDK, TFEC, TNFRSF12A, ATL3, IL2RG, RGN, MOCOS, CKMT2, GM2A, PSRC1, INPP1, ID4, CLEC7A, DHX58, PCLAF, ANXA1, HERC5, GBP1, IFITM1, RNASEL, RAB3D, TTC7A, CMKLR1, AQP7, H2AZ1, TUBA4A, NABP1, PTPRU, HELLS, KYAT1, PLAT, FEN1, AKAP5, RBM22, WEE1, CTSB, UBE2A, CADM1, TNFSF13B, CENPK, CLSPN, IFITM2, MGAM, IFIT1, CENPO, RRM2, NCAPH, GLUL, NFKBIE, GBP7, ASF1B, LGR4, TUBB2A, APEX2, UBE2C, PRIM1, SFRP1, PLCB2, UBE2E2, CD48, POLE, MORC3, IRF8, UNC5B, MTMR7, PCSK9, POLD2, TAP1, RASL11A, CDKN1A, GFER, DIRAS3, CENPH, BLNK, OSBPL7, JAG1, ITGB3, RAD18, EEF1E1, PSMB9, PTTG1, PDE4B, CMPK2, MX1, CA2, LIMK1, PLSCR1, HJURP, IFIT2, HINFP, IFI44, BTG1, CD3E, CCNB1, DGAT1, MYRF, PLP1, NEK3, ISG15, FOXS1, TESC, MUTYH, RFC3, CSF1, NAGS, STMN1, TNFRSF19, B4GALT5, GLS, MAD2L2, MCM4, CYP2E1, ABCG5, ZAP70, CXCL14, VCPIP1, UBE2L6, UBD, MCM2, HMGB2, TYMS, GPR183, CKAP2, XRN2, E2F1, UNC5D, UBE2T, RHOQ, AEN, NUF2, SMC4, ARL3, CXCL9, SCGB1A1, ARSB, OLR1, PIM2, NUSAP1, PBK, AVPI1, PLCG2, AKR1C1, DCLRE1B, AMPD3, TTK, CXCL11, ID1, TREM2, SLC30A1, TREH, TRIM37, IRF7, HMGA1, ASH2L, KYNU, LGALS1, ICOSLG, VRK1, HAUS7, CA3, LITAF, CTPS1, ANK3, CDC20, PSMA5, UCHL1, PIK3R4, DPEP1, DDX60, RELB, TLE1, RNF2, ORC6, CCNF, NEK2, ILDR2, MAPKAPK2, IFIT5, PLP2, KIF20A, FABP5, RACGAP1, CCNE1, PPA1, CD276, GBP5, SYK, CCL2, EREG, SULT1A1, TAP2, CCR1, PCNA, CERS4, BRCA1, BUB1, MCM3, PEPD, TLR2, BAX, RCAN1, CD9, TOPBP1, CABLES1, GBP6, UBA7, TUBB2B, TACC2, RNF213, TRIB3, MX2, CASP2, WNT4, TSPO, RAD51, PLN, IFIT3, FXYD2, EGLN3, CCN2, YWHAH, PRKAB2, GCLC, KNSTRN, POLD1, UHRF1, PALB2, B3GNT3, XAF1, ZBP1, DKK1, ENPEP, BST2, TRAF2, CNDP2, IFITM3, TCF19, POLA2, AMBN, DOK2, KLRK1, NQO1, BUB1B, NLRC5, TNFAIP8, REEP4, CLIC2, IL4R, HMMR, CXCL10, MYBL2, ASAH2B, TREX1, SRI, PLD1, MBD2, FKBP1B, PLB1
Column: 12864_2015_1283_MOESM9_ESM.xls-GO2Gene-QueryID

Genes (315): POLD1, RNF213, TYMS, FXYD2, RRM2, SERPINE2, GNB2, UBE2E2, CXCL9, RAB3D, LCK, AQP7, TUBA4A, CENPO, LGR4, XRN2, TLR2, BUB1, ZBP1, TNFRSF12A, DDIT3, APEX2, MGAM, PTTG1, AVPI1, LGALS1, PCSK9, CTPS1, LMNB1, RFC3, LIMK1, VRK1, MCM4, DDX60, AKAP5, CASP2, UNC5B, TFEC, IL4R, RASL11A, CCNF, FRK, NQO1, UBD, BCL2, DHX58, PIK3R4, TTC7A, CXCL14, CNDP2, ARSB, GM2A, CA3, TACC2, CTSB, RBM22, PAQR7, ZC3H8, RIGI, CDKN1A, CCR1, DGAT1, TRIB3, JAG1, BAX, STMN1, VCPIP1, IL27RA, ANK3, TACC3, PCNA, NEK2, ARL3, CLEC7A, ISG15, HMGB2, MOCOS, UBA7, STAT1, TTK, BST2, ORC6, CA2, KNSTRN, ID4, PALB2, MAPKAPK2, ISG20, PLP2, IL2RG, IFIT5, EEF1E1, OLR1, HJURP, NAGS, RNASEL, EGLN3, HMGA1, RGN, LAT2, SMC4, CXCL10, POLA2, CKAP2, TRIM37, RACGAP1, STS, CENPK, UNC5D, CXCL11, GFER, DCLRE1B, PLN, TRAF2, MITF, MDK, DKK1, SLC30A1, RELB, CYP2E1, IFITM2, HAUS1, PSMB8, ASAH2B, HAUS7, CNN2, TAP1, CADM1, CD2, IFITM1, CCNE1, DLGAP5, CD9, WNT4, OSBPL7, BBC3, GPR143, CD48, PTPRU, PLD1, NCAPH, UBE2A, ILDR2, GBP5, TSPO, IRF8, CCL2, GPT2, FEN1, B3GNT3, CCN2, PLSCR1, MT1A, ABCG5, IMPA2, CLIC1, IFIT3, HMMR, KYAT1, TREM2, MYBL2, MTMR7, PRNP, TAP2, ENPEP, BATF, NFKBIE, TLE1, PRIM1, MYRF, PPA1, FABP5, BTG1, UBE2L6, TREH, TUBB2B, ZBTB7B, FOXM1, GBP7, FKBP1B, EREG, RAD51D, ITGB3, PLAT, PHLDA3, DOK2, PLB1, RAD51, CABLES1, AMBN, TIMP1, CSAD, RAD18, IFITM3, UBE2T, CD83, IL20RB, ATL3, TREX1, ID1, GLS, SYK, ANXA1, MAD2L2, CSF1, CMPK2, KIF20A, UCHL1, KYNU, PBK, POLE, CYP7A1, CD3E, H2AZ1, PSMB9, MCM2, RHOQ, CDK1, PLCG2, GBP1, BRCA1, ACVRL1, IRF7, GPR183, PSRC1, CLSPN, RAB34, ICOSLG, THBS1, E2F1, IFIT2, MX1, WEE1, ZAP70, CLIC2, HINFP, RCAN1, PLP1, HERC5, DSCC1, CCNB1, CDC20, NLRC5, MBD2, ASF1B, TUBB2A, PCLAF, TOPBP1, CKMT2, IFI44, RNF2, CD276, TESC, MYO16, REEP4, AEN, UBE2C, CYP1A1, TNFSF13B, MCM3, INPP1, TRIM63, PSMA5, KLRK1, GBP6, SLC6A8, SRI, NUSAP1, TNFRSF19, AMPD3, MX2, BLNK, LITAF, SFRP1, ASH2L, TCF19, TNFAIP8, YWHAH, PRKAB2, IFIT1, PLCB2, PYCR1, GCLC, ATXN3, BUB1B, MUTYH, NUAK1, CYP26A1, PDE4B, POLD2, PIM2, NUF2, SCGB1A1, DIRAS3, GZMH, FOXS1, CERS4, CMKLR1, NEK3, MORC3, BIRC3, HELLS, UHRF1, DPEP1, NABP1, CENPH, GLUL, B4GALT5, SULT1A1, GZMA, ABCG1, PEPD, OASL, XAF1, AKR1C1
Column: 12864_2015_1283_MOESM9_ESM.xls-GO2Gene-Symbol

Genes (254): CDO1, FMO1, TET3, DNPH1, PCSK6, SLC5A6, ATP5F1B, SHMT2, HMGCL, RORA, PTDSS1, CD163, PROX1, HPD, AFP, VCAM1, PTPMT1, FASN, AGXT2, BMP6, AGMAT, NDUFA10, SC5D, SOAT2, ACACA, RDH11, ECHDC2, SEC23A, SORD, ENTPD5, LDHD, SOD1, MAN2C1, FCSK, NR1H4, AUH, ST3GAL2, AR, PC, NDUFA2, SLC25A20, GALM, UGT2A1, SFTPA1, STARD4, MOCS1, KYAT3, PM20D2, FBP2, EBP, ITIH4, KLK15, HAO1, GAL3ST1, PMPCB, HAO2, ABCD3, RDH10, KNG1, PLG, PFKFB1, HACD3, HSD17B4, FAXDC2, CORIN, SPART, AACS, SLC25A21, GLB1L, GLYAT, PRDX1, HPRT1, BCKDHB, CCL4, LTC4S, TNFAIP1, SLC27A2, BLVRA, HGD, HIGD2A, SLC22A3, ABAT, PSMD8, PEMT, NDUFA9, PECR, HDDC2, SERPINA5, ECH1, CYP39A1, MGST3, SLC1A1, HSD17B8, NNT, ACADSB, CCL3L1, ACOT12, PARG, MAT1A, ALDH2, CTH, ACOX2, PITRM1, TNF, HSD17B6, PROCR, PCK1, GATM, SLC10A1, PPAT, SPP2, CTSL, IYD, ACOX1, GHR, CCS, MSRB1, SGMS1, BLVRB, ACAD11, BDH1, STAT3, FUT1, ARID5B, TNFAIP3, AKR7A2, ATG16L1, UAP1, SORT1, BTD, DHRS7, DECR1, PLBD2, ETFDH, ST13, ALDH6A1, ENPP1, HSD3B7, PCCA, UGT1A3, SDR9C7, PEX5, GSTZ1, OTC, NDUFV1, SEPHS2, PEX14, ARSG, ACAT1, ACSS2, FGG, UGT1A6, LDLR, CPB2, ACSM3, DIO1, CROT, TM7SF2, SGPL1, ACADS, UPB1, PDIA5, PM20D1, SULT1C2, IVD, PLPP5, HSDL2, PHYH, SERPINF1, SPR, MLXIPL, C1QTNF1, ULK1, MAOB, SEC16B, DECR2, SUCLG1, AHCY, GAMT, BCKDHA, GNMT, GBE1, XYLB, ACACB, F12, LCAT, PAFAH2, AGPAT2, IL1B, PDP2, F9, LIPG, GCHFR, MSMO1, ECHS1, ISOC2, CPT1A, ACAD9, MCCC1, COASY, PGGHG, ERP44, HADH, CHST7, HRG, AMACR, P4HA1, PBLD, STARD10, PANK1, ACSM4, PCCB, PLA2G12A, ITPKA, NDUFA3, ACADL, SLC25A27, MDH2, ETFA, DHRS4, SMS, RETSAT, ADHFE1, SLC67A1, FGA, KCTD9, OGDHL, ANGPTL4, LIPC, GCDH, TRPV5, MBTPS1, SPHK1, SAA4, SAMHD1, APOC4, METTL27, PTGDS, SLC25A17, HOGA1, PDHB, PMVK, CYP27A1, A2M, MT-ND1, FGB, AHR, GRHPR, VTN, AIFM1, CIDEC, ESRRA, UROC1, ACY1
Column: 12864_2015_1283_MOESM10_ESM.xls-GO2Gene-QueryID

Genes (257): MLXIPL, ULK1, ISOC2, FGB, SPHK1, BCKDHA, PM20D2, SEC16B, NDUFV1, AFP, GLB1L, PPARD, SAA4, MDH2, NDUFA10, FGA, CPB2, PTGDS, RORA, SPART, UGT1A6, SOD1, ACOT12, ACSS2, LDLR, DHRS4, HPRT1, HSDL2, ARSG, SC5D, AGPAT2, DNPH1, GBE1, AIFM1, SERPINA5, TNF, FMO1, SEC23A, SGPL1, RETSAT, VCAM1, STAT3, SHMT2, ATG16L1, PTDSS1, SGMS1, PDHB, AGMAT, C1QTNF1, ECHS1, PTPMT1, ERP44, GALM, P4HA1, COASY, NNT, GCHFR, SDR9C7, OTC, SLC27A2, PECR, PLA2G12A, HADH, SLC22A3, KYAT3, TRPV5, SOAT2, ACY1, IYD, GLYAT, CCL4, PDP2, OGDHL, PROCR, PDIA5, MAOB, MGST3, SULT1C2, BLVRB, FCSK, SORD, HSD17B4, PRDX1, ACOX2, KNG1, SLC25A27, CIDEC, RDH11, ACOX1, PC, DECR1, FBP2, PBLD, FGG, SLC1A1, LDHD, PM20D1, MBTPS1, MAN2C1, PGGHG, PROX1, SUCLG1, PLG, STARD10, ATP5F1B, SLC25A20, UAP1, PEX14, SPP2, HSD3B7, PLPP5, CYP39A1, FASN, CORIN, PHYH, SORT1, NDUFA2, ACACB, PFKFB1, CTH, AGXT2, RDH10, PCK1, KLK15, UGT2A1, MOCS1, BMP6, ST3GAL2, ETFA, APOC4, PAFAH2, GAL3ST1, ECH1, STARD4, PCSK6, DIO1, GHR, HAO1, ACACA, FAXDC2, GSTZ1, EBP, ENPP1, PITRM1, BLVRA, SMS, PCCB, CD163, PLBD2, PANK1, PMPCB, AKR7A2, ABAT, ACSM3, AACS, XYLB, SLC25A17, NDUFA3, LCAT, AKR1C1, PCCA, GNMT, CHST7, ACSM4, FUT1, HACD3, ACADSB, CYP27A1, ACADS, TET3, ANGPTL4, PPAT, ALDH2, AHCY, METTL27, SLC25A21, SFTPA1, PEMT, HIGD2A, ITIH4, MSMO1, DHRS7, ECHDC2, MSRB1, AHR, ACAT1, MAT1A, HSD17B6, BCKDHB, ACAD9, ALDH6A1, LIPC, ST13, PARG, GAMT, NR1H4, BTD, HAO2, CROT, NDUFA9, UGT1A3, ACADL, HPD, SLC67A1, SAMHD1, HRG, SERPINF1, ACAD11, ENTPD5, CCS, ETFDH, ARID5B, HMGCL, ADHFE1, SLC5A6, CTSL, MT-ND1, F12, GATM, HSD17B8, IVD, CCL3L1, GRHPR, VTN, KCTD9, PSMD8, AMACR, F9, BDH1, ABCD3, HGD, SPR, SEPHS2, PEX5, AR, UROC1, ECI1, ESRRA, CDO1, GCDH, AUH, IL1B, TM7SF2, TNFAIP1, SLC10A1, UPB1, ITPKA, LTC4S, DECR2, HOGA1, CPT1A, LIPG, A2M, PMVK, HDDC2, TNFAIP3, MCCC1
Column: 12864_2015_1283_MOESM10_ESM.xls-GO2Gene-Symbol

Paper: PMC4328429 (part 1 of 4)
